Paper: PMC11199572
Source: Rummagene, which extracts columns of genes from supplementary tables. Genes are given as human symbols even where the study used another organism, and not in the table's order.

Column: 41598_2024_65577_MOESM4_ESM.xlsx-DRPs-Gen_name_IDs_Sus_scrofa_pig
Genes (424): AASDHPPT, ABCB7, ABCF2, ABHD2, ACO2, ACOX1, ACP1, ACTR1B, ADAMTS1, ADGRL4, ADPGK, ADRM1, AGPAT3, AHNAK2, AIMP1, ALDH16A1, ALDH1A2, ANKRD17, ANLN, ANP32B, ANXA6, APP, ARHGAP35, ARL1, ARL3, ARPC3, ARSB, ASAH1, ATAD3A, ATP5PD, ATP6V1F, ATRX, ATXN3, AUP1, AVEN, B3GLCT, BID, BORCS6, BRPF1, CACNA2D2, CARS1, CASP3, CBFB, CD151, CD59, CDS2, CDV3, CENPV, CEP192, CHCHD5, CHID1, CHMP1A, CHMP2A, CHMP5, CIAO1, CKB, CLPP, CNOT1, CNOT9, COLEC12, COMMD7, COPS7A, COQ3, COX15, COX6C, COX7A2L, COXFA4, CRK, CRKL, CSDE1, CSTF3, CTBP2, CTNNA1, CYBRD1, CYP27A1, DDX17, DDX23, DERA, DHDH, DHRS1, DNAJB12, DNLZ, DNM1L, DOCK5, DRG1, DVL3, ECHS1, ECPAS, EEF1E1, EIF1AD, EIF2B1, EIF5B, ELAVL1, ELP2, EMC3, ENTPD5, EPS15, ERC1, ERGIC2, ESD, EXOC8, EXOG, FAM111A, FARP1, FARSA, FASN, FAU, FBXL20, FHIT, FKBP1A, FKBP4, FKBP9, FLII, FLOT1, FMR1, G6PC3, GABPA, GALNS, GALNT2, GAN, GLB1, GLG1, GLIPR1, GLIPR2, GNA15, GNB1, GNG2, GNPTAB, GNPTG, GOLGB1, GON7, GORAB, GPC1, GPX7, GPX8, GRAMD2B, GSTK1, GSTP1, GTF2F2, GTF2I, H1-0, H2AX, H2BC4, HMGN4, HMOX1, HNRNPH2, HNRNPM, HNRNPU, HOOK3, HSPA14, IAH1, IARS2, IK, IKBIP, IMPA1, INHBA, IPO5, ITGA5, ITGB6, JUNB, KBTBD11, KCTD9, KDM5A, KIAA0513, KIF13B, KIF5B, LACTB2, LAMTOR3, LDHB, LRRC20, LTBP1, LYPLA1, MACF1, MACO1, MADD, MAGT1, MAP2K2, MAP4K5, MARS2, MAT2B, MBNL2, ME2, METTL4, METTL9, MIB1, MIX23, MLST8, MOB1A, MRPS23, MRPS9, MSANTD3, MSN, MTHFD1L, MX1, MXRA7, MYH11, NAA15, NDUFB5, NDUFB7, NDUFS6, NEFM, NFIC, NME2, NOC2L, NOP56, NOTCH3, NT5C2, NUDC, NUMA1, NUMBL, NUP88, NUP98, OLA1, OXSR1, PAFAH1B3, PALS2, PCMT1, PCYT1A, PDE12, PFKFB2, PGAP1, PIP4K2B, PIP4K2C, PITHD1, PITRM1, PLAUR, PML, PNPO, POLDIP3, POLE3, POLR2D, PPIA, PPIB, PPM1B, PPP1CB, PPP1R12C, PPP1R14B, PPP1R2, PPP1R8, PPP3CB, PPP4C, PPP4R2, PPP5C, PRKAA1, PRKAR2A, PRKRA, PRPF4, PRPF8, PRPS2, PRRC2C, PRTFDC1, PSEN1, PSIP1, PSMA4, PSMB2, PSMB6, PSMD13, PSMD2, PSMD8, PSMG1, PTBP1, PTGES2, PTGR2, QKI, QPCTL, RAB10, RAB18, RAB22A, RAB27B, RAB2A, RAB31, RAB4B, RABIF, RAC1, RAD23A, RALB, RAN, RANBP3, RANGAP1, RBKS, RBM12B, RCC2, RCN3, RER1, RHEB, RNF14, RPAP3, RPE, RPL11, RPL14, RPL18A, RPL23A, RPL24, RPL28, RPL29, RPL3, RPL35, RPL5, RPL6, RPL8, RPLP1, RPS12, RPS19, RPS2, RPS21, RPS25, RPS6, RRP9, RRS1, S100A2, SAMHD1, SART3, SCRN2, SDCBP, SEC11A, SEC11C, SEC24C, SEC24D, SEC61B, SELENBP1, SEPTIN6, SERINC3, SERPINB1, SETD7, SH3GLB1, SH3GLB2, SH3KBP1, SHC1, SIL1, SIRT2, SLC25A11, SLC2A13, SMIM20, SMPD2, SNAP23, SNX14, SNX9, SPTLC1, SREK1, SRGAP2, SRSF5, SSH3, SSNA1, SSR1, SSR3, SSU72, STAMBP, STARD7, STAT3, STRA8, STT3B, STX12, STX8, SUN2, SURF4, SYMPK, SYNCRIP, SYNGR2, TAF15, TAOK3, TBC1D20, TBCA, TBL1XR1, TBL2, TERB1, TFCP2, TFG, TFRC, THNSL2, THOC5, TIGAR, TIMM17B, TIMM9, TIMP3, TJP1, TKFC, TM9SF1, TMEM109, TMEM135, TMX1, TOMM22, TOMM5, TPM4, TRA2B, TRAPPC3, TRIP11, TSLIG3A, TST, TTLL3, TUBA1A, TUBGCP2, TXN2, TXNL1, U2SURP, UACA, UBA3, UBE2I, UBE2O, UBE2R2, UBE2V2, UBQLN2, UBTF, UBXN4, UFM1, UFSP2, UMPS, UQCR10, USP20, UTRN, VASP, VAT1, VCPIP1, VDAC1, VMA21, VMA22, VPS25, VPS50, WDR33, YIF1A, YTHDF1, ZC3H14, ZFP36L2, ZFYVE16, ZNF207
